Paper: PMC11585248
Source: Rummagene, which extracts columns of genes from supplementary tables. Genes are given as human symbols even where the study used another organism, and not in the table's order.

Column: 12958_2024_1319_MOESM1_ESM.docx-0-Target
Genes (17): CCR10 CCR4 CCR6 CCR7 CD14 CD209 CD274 CD4 CD40 CD80 CD83 CD86 CD8A CXCR3 IL7R PTPRC SELL

Column: 12958_2024_1319_MOESM1_ESM.docx-2-Target
Genes (29): CCL2 CCL7 CCL8 CXCL10 CXCL11 CXCL13 CXCL5 FGF2 HGF IL10 IL13 IL15 IL17A IL18 IL2 IL27 IL3 IL5 IL6 IL7 IL9 KITLG LIF TNFRSF1B TNFRSF8 TNFSF10 TNFSF12 TNFSF13B TSLP
